Source: Rummagene, which extracts columns of genes from supplementary tables. Genes are given as human symbols even where the study used another organism, and not in the table's order.

Genes (26): PIK3C3, ATG7, PRKN, PIK3R4, ATG14, ATG12, ULK1, ATG16L1, BNIP3L, GABARAP, BCL2, UVRAG, BNIP3, ATG4A, RUBCN, SQSTM1, GABARAPL2, PINK1, ATG5, ATG4C, ATG3, GABARAPL1, ATG13, NBR1, BECN1, ATG4B
Column: fcell-12-1472574.nxml-TABLE_1-Functional_units

Paper: PMC11502961
